Paper: PMC5605006
Source: Rummagene, which extracts columns of genes from supplementary tables. Genes are given as human symbols even where the study used another organism, and not in the table's order.

Column: pone.0185141.s002.docx-0-Cell_line
Caption: in more detail, a panel of DT40 cells defective in the FA repair pathway (**S2 Table**)  DT40 cells defective in FA repair pathway cell lines used in this study.(DOCX)  Click here for additional data file
Genes (12): BRCA1, BRCA2, BRIP1, FAAP100, FANCC, FANCD2, FANCE, FANCG, FANCI, FANCL, FANCM, RAD51C

Column: pone.0185141.s002.docx-0-Alternative_name
Genes (5): BRCA1, BRCA2, BRIP1, FANCG, RAD51C

Column: pone.0185141.s001.docx-0-Cell_line
Caption: pathway, the repair of DNA-topoisomerase (Topo) crosslinks, and translesion DNA synthesis (TLS) (Listed in **S1 Table**)  DT40 isogenic DNA repair mutant cells used in this study.(DOCX)  Click here for additional data file
Genes (12): ATRX, BRCA1, BRCA2, FANCC, PARP1, POLB, REV3L, TDP1, TDP2, XPA, XRCC3, XRCC6
